Paper: PMC8174725
Source: Rummagene, which extracts columns of genes from supplementary tables. Genes are given as human symbols even where the study used another organism, and not in the table's order.

Column: ppat.1009603.s006.xlsx-neg_nsp1vs_Untr-nsp1
Caption: the findings of this study are available within the paper and its supplementary files (**S1 Table**)  Interactors identified by mass spectrometry.Excel file with mass spec datasets of the immunoprecipitates of the 3xFLAG-tagged nsP1, nsP2, nsP3-Z, nsP4, Envelope and Capsid proteins.(XLSX)  Click here for additional data file
Genes (326): CCAR2, MDH2, ISG20L2, TUBB6, TFIP11, SAP18, XPO1, PHB2, SNIP1, CPSF6, MATR3, THOC2, PRPF38A, TUBB4B, PPIE, TAF15, POLR2A, RBM22, HNRNPUL2, WBP11, CDK11B, SNRPF, RBM25, CORO1C, PRPF3, EFTUD2, EIF2S3, TUBA1B, TRA2A, SPTBN1, UBE3A, SLC25A3, HNRNPH2, SRSF3, SF3B2, DHX15, SF3A3, CAD, PRDX6, RBM8A, ZC3H11A, NCBP1, RPL19, RALY, RNPS1, TTI1, RBM5, SRSF1, SRSF10, DBN1, SMU1, SNU13, KHSRP, PPIL1, PLRG1, HNRNPR, PHB1, EXOSC10, SRSF5, MYO5B, RBM39, PRMT1, HNRNPD, SF3B6, ARGLU1, DDX39B, PURA, RBM10, U2AF2, DCD, NME2, SNRPD3, ANKZF1, FLNB, CKAP4, THOC6, HADHB, LUC7L2, SRSF9, DDX39A, WBP4, RPL8, PRPF4, GPATCH11, AQR, FYTTD1, SVIL, PRPS1, TUBA1A, SNW1, DHX38, EIF4A3, SERPINA1, NUP133, EPRS1, WDR75, FLOT2, TUBB8, UPF1, SRRM1, XAB2, HNRNPA0, RRBP1, TOE1, HACD3, PQBP1, THOC5, RPL35, ERH, PGAM5, CLK4, MOGS, YBX1, YTHDC1, SRSF7, CPSF4, TUBB2A, DHX36, GTF2I, PRPSAP2, SART1, HNRNPDL, DDX42, HNRNPK, CEP70, HNRNPL, MFAP1, LSM2, SF1, CPSF1, SNRPG, SNRPA1, XRN2, HNRNPAB, EIF3C, PRPF6, STK38, SNRPA, ANKRD13A, FAM120A, TRA2B, VCP, POLDIP3, ATP1A1, PHGDH, TPM3, TSLIG3A, FXR1, RPS5, PNN, TIMM50, SRSF6, HNRNPF, ADAR, ZC3H14, IVNS1ABP, RPL28, FIP1L1, RPS28, DDX50, PRMT5, CLASRP, RSRC1, SNRNP200, LUC7L3, SF3B3, DNAJA2, DDX46, USP39, SERPINB3, FLNA, PRPF31, SF3A1, IK, PRPF40A, RPL36, RAD21, ELAVL1, DDX17, CTNNBL1, RPL18A, DNAJC17, DHX8, SARNP, SNRPD2, CCAR1, RPL32, CDC40, SON, DSC1, RPL17, MAGOHB, SNRNP40, NCBP3, MCU, ARHGEF17, SRRT, ZGPAT, HNRNPC, MDH1, MYH10, PPIH, SYNCRIP, U2AF1, PHF5A, PRPS2, HBB, SF3A2, CAV1, SRSF2, BAG2, RPL22, HNRNPH3, SNRPB2, PUF60, RBBP7, GSN, ZC3H18, TFRC, GPRC5A, PRSS1, ATAD3A, TIAL1, DSG1, U2SURP, HNRNPH1, DDX23, ATP2A2, ALYREF, TUBA4A, PAXBP1, BCAS2, PABPC4, PRPF19, RPS20, RBMX, IGF2BP3, PCBP2, THRAP3, CHERP, ZNF326, SF3B1, HADHA, BUD31, FASN, CDC5L, RPL29, PIP, THOC1, SPTAN1, DNAJA1, CPSF2, NUP93, PABPN1, RBM17, HNRNPUL1, RPS27A, RBM14, DARS1, PRKDC, DDX3X, BCLAF1, PRPF8, RPL36AL, SRRM2, DYNC1H1, ACTA1, PPIG, CASP14, RPL15, SLC3A2, RPS27, PLOD1, LSM3, SAFB, COPB1, PABPC1, RCN2, SRSF4, POTEE, CRNKL1, NUP160, PRRC2C, MOV10, RPS23, ACACA, ZC3H13, TARDBP, MYO1C, PRPSAP1, HNRNPA2B1, WDR77, TUBB4A, COPG1, RPL26, RACK1, SNRPB, SLTM, PPWD1, SNRPE, SNRNP70, FUBP3, SNRPC, SUGP2, RBM15, SNRPD1, LIMA1, HSPA2, TUBB, HKDC1, HNRNPCL1, CD2BP2, LARP1, PTBP1, KPNB1, PHRF1, HNRNPA3, ISY1, DDB1, SPIN1, BUB3, IPO4, ACIN1, CHTOP, POLR2B, NUDT21

Column: ppat.1009603.s006.xlsx-neg_nsp2vs_Untr-nsp2
Genes (617): S100A10, ZGPAT, RPL10A, ZNF326, RPS2, PAXBP1, RPS11, WDR12, RUVBL1, RPL24, CCT2, STK38, HNRNPM, PNN, CLASRP, RPS26, BAIAP2, RPS29, WDR36, UBAP2L, DDX28, RPL4, NME2, RAN, TMOD3, RPS27A, HELZ2, AFG2B, CORO1C, PRPS2, RRP1B, UBE3A, RPF1, SLC25A3, DDX27, POTEI, YTHDF2, ACTA1, MRTO4, ACTR3, RTCA, PLS3, ACTN4, DHX9, AP2M1, RPL5, RBM5, SUGP2, NOL9, SFPQ, H1-4, RPL19, CASP7, RPF2, EIF3F, RPL27, APOBEC3C, AFG2A, ARGLU1, EBNA1BP2, MDH2, MOV10, YTHDC2, DDX52, TMEM161A, DHX29, RPS15, SF3B3, EXOSC4, HIP1, MSN, XRCC5, HACL1, KHDRBS1, SF1, RPLP2, SERPINB3, POLR1A, CEBPZ, EXOSC7, KHSRP, CDK11B, SPTY2D1, FTSJ3, CCT5, LSM12, RAP1B, NOL6, PRMT5, RBM27, RBMS2, DDX47, RPS23, SRPK2, PICALM, SPTAN1, TWF1, H3C15, SNRPB2, RPL6, ARG1, AKAP8, TUBB, WDR18, SRP9, RPS24, VDAC2, BCAS2, RPL18, SND1, RPS13, NEDD4L, HP, PDLIM1, CAPZA1, CAPRIN1, DDX6, EIF2AK2, EWSR1, COPA, NUFIP2, PPHLN1, CDK12, BMS1, FUS, SERBP1, RPL18A, CFL1, RPS17, PDLIM7, G3BP1, ATAD3A, CNBP, UTP18, RPL12, CSRP1, LDHB, RPL7, STRAP, FLNC, IGF2BP3, KPNA6, WDR74, ANXA2, H4C1, APOBEC3B, CALD1, RRS1, HNRNPA1, CAD, CPSF7, SENP3, SNX1, WDR82, IQGAP1, RPL17, FLII, HNRNPK, PAK1IP1, ARPC4, YWHAG, TUBA1A, RBM34, VDAC1, GTPBP10, CD59, NKRF, TUBB2A, RPL36AL, EXOSC6, PPP1CA, NT5E, NOC2L, SNRNP200, SPTBN2, ATAD3B, VDAC3, ZC3HAV1, HNRNPF, BAG5, MTDH, IVNS1ABP, SSBP1, CCT8, SPTBN1, SSB, ZNF185, CAPZA2, TPM3, RPL31, FLOT2, GNL2, TDRD3, ZNF346, FMR1, GNAI1, RRP1, ABCF1, BAG2, PHRF1, RPS25, PPP1CC, CD2BP2, YTHDF1, EXOSC5, PTBP3, RACK1, DGCR8, CHLSN, KARS1, RPL36, RBM4B, NOL11, PDCD6, AIF1L, TERF2, UPF1, ACTN1, RPS28, RCL1, PPWD1, GPATCH11, IMP3, RAC1, CEP70, NIFK, BRIX1, MYL6, TEX10, FRYL, SF3A2, NOP9, DSG1, BAG3, YWHAZ, GRAMD1C, HNRNPC, ITPR1, PRPSAP2, TOP1, RSL1D1, NCBP2, GNL3, C8orf33, AP2A1, HEATR1, NAT10, BAG6, CHERP, RPL13A, RPL21, CSRP2, CLTC, DDX56, ANTXR1, NOL10, DDX10, YWHAE, LMO7, LAS1L, RPLP0, FAM120A, MBNL1, G3BP2, FSCN1, CDKN2AIP, CKAP4, GAR1, PPP1R10, MAK16, MCM7, PRP4K, TRIM21, RTCB, DNAJA2, RPL26, DDX39B, UTP14A, POLR1E, AFAP1, PDLIM5, DAZAP1, EIF2S2, CAPZB, KRR1, GNB4, SH3BGRL3, LACTB, RPL35, LYAR, TFIP11, RALB, NUDT16L1, PRPF31, NSUN2, DLST, RPS27, TPM4, CCT6A, HNRNPH3, PUM2, LSM3, MPRIP, SPIN1, RPS6, TPM2, PWP1, DHX57, RPL22, RPN1, RPL23A, NIP7, RBMXL1, FXR2, CPM, DHX37, YES1, GRSF1, USP10, RPS14, EIF3B, RBM45, NOP58, DCD, HP1BP3, BSG, PELP1, ZC3H13, MKI67, PPIG, LRRC59, YWHAB, FLG2, CCT3, RBM3, H1-10, MYBBP1A, MRPL15, EIF3D, RPS8, DNAJC11, NXF1, RPL11, GNAI2, MYO5B, RPL37A, HSPA4, TIAL1, GTF2I, CTNNBL1, ACIN1, RPS4X, EEF1G, PACSIN3, H2BC21, HNRNPA2B1, RPL27A, CDC42, GNB2, PPP1R12A, STAU1, AGO1, LARP4B, RPL30, RPS10, SPOUT1, RTRAF, CSDE1, DDX54, TRIM56, DDX5, RBM28, EXOSC10, DHX38, BTF3, DNAJB4, EPS8, RPA1, TUBA1B, POTEE, RRP12, SPATS2, PLS1, OGDH, HNRNPR, FASN, IGF2BP1, LUZP1, SAFB2, NCOA5, BYSL, AKAP8L, RPL7A, MYH10, PRPF6, PPIE, FXR1, SF3A1, NONO, FAM120C, LGALS3, STRBP, RBM17, TCP1, PHF5A, FLNA, GPI, RPSA, IQGAP2, RBM47, DNAJC17, PHB2, SYNPO, PRPSAP1, LIMCH1, PES1, RPL7L1, GNAS, RPL23, SRPK1, MACROH2A1, NOP16, ADAR, TRPM3, RPL14, PDLIM3, SORBS2, NOP2, BOP1, RPL29, ADARB1, PWP2, HSPA6, DNAJA1, HLA-A, HSPBP1, ATXN10, XRCC6, YLPM1, NOC4L, CAVIN1, CORO1B, PUM3, RRP15, SRSF4, RPL3, GTPBP4, AGO2, DSC1, CKMT1A, RPL13, CCAR1, PLRG1, PPAN, RBMX, TOX4, SVIL, MS4A14, SCRIB, CPSF2, RPS21, DDX3X, CALM3, TBL3, RPL15, NPM1, PHGDH, PPP1R18, PRPS1, MAP7, PEG10, EXOSC3, RPL28, EIF2S3, ACTN2, FLNB, PRPF3, YWHAQ, SLC25A6, DDX42, HBB, TUBB8, GPRC5A, NPM3, SRP14, TUBA4A, WDR3, NOC3L, PURA, RNPS1, RPS7, TARDBP, CDC40, WBP11, WDR1, RRP9, KPRP, RPLP1, TJP1, DDX39A, RRP8, PROCR, DDX31, CD55, POLR1C, RBMS1, RSRC1, EIF4G1, RPS9, RPL8, RRP7A, TFRC, RPL35A, RPL10, NLE1, DYNC1H1, RPS16, DDX23, SMU1, CTTN, TUFM, EIF6, NVL, TSLIG3A, VCP, ATXN2L, HNRNPD, CCT7, REXO4, CFL2, MSI2, DHX36, BASP1, NSA2, RUVBL2, TRIM41, RALY, DNAJA3, YBX3, EFHD2, PQBP1, AP2B1, ABLIM1, RBM10, RPL32, ABCD3, TSR1, RBM6, USP6NL, POP1, SPECC1, H2BC13, MAGEB2, HSPA2, PIP, LARP4, RPS3A, EIF2S1, LGALS1, DDX20, LUC7L3, ASPH, RBM12B, DDX24, CKB, DHX30, SARNP, PSPC1, GNB1, PURB, HNRNPA3, CELF1, EZR, PPP1CB, PDCD11, TBL2, RPS19, MTREX, URB1, SMC1A, TOP3B, DKC1, EXOSC9, RBM14, DDX1, ARHGEF17, TRIM26, DSTN, DSG2, WBP4, GRWD1, CCT4, DDX18, FLOT1, LSM2, PHB1, CPNE8, DDX21, RPL9, GNAI3, IGF2BP2, RBFOX2, CASP14, COL5A1, SPECC1L, FARP1, H2AC6, WDR77, SNX9, STAU2, PRKRA, ALPP, NOP56, WDR43, RPL38, ZFR, FBL

Column: ppat.1009603.s006.xlsx-neg_nsp3-ZSGvs_Untr-nsp3-ZSG
Genes (551): PLEC, BTF3, TRMT6, AGO2, RBMS2, USP10, PIP5K1A, BUB3, UTP14A, ELOA, DDX5, UTP18, PUM2, PRPSAP1, SF3B2, PPIL1, RPS8, RPL11, YBX3, RPS20, FOXK1, SRSF4, STRBP, PUF60, NOL6, RTCB, RPS14, PURA, GTPBP4, AFG2A, NCBP2, ZFR, RPLP0, PRP4K, RPS16, RPL35A, DHX36, RPS29, BCAS2, PRPF40A, CDKN2A, MYH9, RPS4X, RBM28, SF3A2, H2BC13, RPLP1, NHP2, CASP14, NKRF, TRA2B, SRP14, IMP3, NOP56, DDX18, TBL2, MYO5B, MFAP1, SRSF7, RPL5, WBP4, PWP2, MTDH, DDX21, FBL, G3BP1, DDX46, ZC3H13, RRP1B, CCDC124, RBM6, RPS10, EIF3I, KPNA2, NOP16, ADARB1, RPS23, H4C1, SPATS2, PRPF4, NOC2L, SERBP1, RSL1D1, CIRBP, PIP4K2C, FUS, DSC1, RPS27, SPTBN1, WDR46, SPTAN1, HSPA2, POLR1C, FARSB, RPF2, C1QBP, RPL30, SON, RIOX1, THRAP3, NOP58, SRPK1, FTSJ3, CENPV, PABPC1, RPL27, CHLSN, DRG1, GSN, CCDC86, RPL27A, DDX10, RPL38, RPL24, DHX29, ABCF2, CHERP, MACROH2A1, NOC4L, NOL10, DDX41, PRPSAP2, BOP1, RPL26, CDC40, CKAP4, MAP4, DDX39A, SAP18, PARP12, DHX30, EIF2S1, NLE1, MAK16, RPL23A, RRP7A, CDK11B, RPS2, CKMT1A, RPS21, BMS1, PRKRA, NCOA5, SNRNP200, RPL18, SRRM2, EXOSC6, MRTO4, TSLIG3A, ZCCHC3, EIF2S3, ARGLU1, RNPS1, DHX37, FIP1L1, EXOSC10, DKC1, DHX9, RPS15, DDX24, CNBP, RPL29, WDR3, WBP11, HERC5, RPSA, PPIH, DNAJA1, RPL9, MPHOSPH10, RPF1, H2BC21, BIN1, WDR48, WDR18, EIF6, RPS3A, RPL6, RPL32, RRP8, RPL34, FYTTD1, RRP1, RPL8, DDX56, PRRC2C, NIP7, POLR1G, H3C15, YTHDF2, PRPF38A, CELF1, CSNK1A1, NSUN5, ERH, EXOSC1, PRPF6, TRIM56, MKI67, ACOT9, RPL13A, AGAP3, RPL4, PRPS2, NSA2, U2SURP, PTBP3, MAGED2, FAM120A, BYSL, AQR, EIF2A, TRIM26, IGF2BP2, STAU2, URB1, RPS7, TDRD3, RPL7A, EIF2AK2, H2AC6, FXR2, NACA, PPIG, RBM25, AATF, POLR1A, NPM1, RPS25, CAPRIN1, SRP9, ATXN2, SPOUT1, DAZAP1, PAIP1, NUFIP2, DBN1, TARDBP, UBA1, RPL31, DHX57, EFTUD2, SERPINB3, NXF1, RTRAF, MYL6, RPL12, ZC3H7A, H1-1, CPSF4, UTP4, FAM114A1, KHSRP, TFB1M, SF3B1, PPP1CB, TFIP11, POLR1B, PRPF8, RSL24D1, SMU1, LUC7L2, RPS15A, PARN, DDX39B, PRRC2A, RSRC1, ZC3H18, PPAN, NOL11, POLDIP3, WDR12, LARP4, ZC3HAV1, PABPC4, RPS9, STK38, PURB, IMMT, SNRPC, SIRT6, PRDX2, TEX10, PRPS1, RPS18, UTP20, UPF1, YLPM1, RPL28, DDX6, RPS12, CAPZA2, CEP70, GRSF1, RBMS1, SF3A3, LSM2, DHX38, RPS13, WDR36, NONO, RPL37A, EXOSC3, WDR74, SNW1, ABCF1, DDX27, NSUN2, RBM34, GRAMD1C, RBM12B, CCT6A, CLASRP, FMR1, RPL7, MOV10, U2AF2, PES1, C11orf98, NUDT16L1, RPL36, NOP2, RRBP1, PATL1, RPL23, RPL22, PPIE, ALPP, PWP1, EBNA1BP2, PIP, SNRNP40, TMEM161A, SND1, PSPC1, RBM17, KARS1, RBM14, NME2, SNRPE, CPSF2, HEATR1, SRSF1, RPL13, MTCH2, ERCC3, STAU1, SVIL, RRS1, MYH10, PDIA6, ZC3H14, NAT10, RPL35, MAP7, SRSF10, DDX52, SNRPA1, KPRP, MYO1C, ACTG1, CD2BP2, PELP1, MAGOHB, DSG1, SRRM1, TOP1, CSNK2A2, PRMT5, RPL36AL, KRR1, CAPZA1, CASC3, FXR1, CCT3, DNAJA3, YTHDF1, SKIC2, RBM3, PA2G4, SPIN1, USP39, RBM22, ACIN1, RPS28, DDX31, EIF3D, DECR1, GPATCH11, RBM4B, TCP1, FAU, NVL, RPS17, DDX47, RPS6, EIF4G1, CRNKL1, DDX1, SPTY2D1, H1-10, C8orf33, EZR, RARS1, EPRS1, CCAR1, RPL10, NOL9, MAGEB2, LAS1L, LSM3, BUD31, DDX17, POLR1E, ARHGEF17, MYBBP1A, SF3B6, H1-5, MTREX, CAVIN1, TAF15, RPL17, PHF5A, SRPK2, GNL2, RBM19, EIF2S2, G3BP2, DDX3X, NOL7, POP1, RPL7L1, TBL3, DDX51, YTHDC1, WDR43, SF3A1, PUM3, GRWD1, NPM3, ZGPAT, RPS19, EMG1, DDX54, RPS24, LARP4B, YBX2, USP1, CTNNBL1, RPLP2, FARP1, YTHDC2, PHRF1, PDCD11, GAR1, CD2AP, GTF2H1, PRPF31, LARP1, RRP12, ARG1, PPP1CC, PPWD1, CSDE1, PAXBP1, XAB2, SF3B3, PLRG1, THOC6, TIAL1, NOP53, SENP3, HBB, RPL18A, RPL21, LYAR, PPP1CA, RPL15, MDN1, EXOSC9, RPL19, U2AF1, EIF4A3, RACK1, CORO1C, RBM10, EWSR1, AFG2B, IVNS1ABP, EIF5B, DNAJC17, SNRPB2, GNL3, RPL3, RAB11FIP5, POLR2A, AKAP8L, PSMD3, AGO3, RBM5, CSE1L, WDR77, IGF2BP1, EIF3F, CSNK2A3, RPL10A, DHX8, SF1, NOC3L, SARNP, NIFK, RPL14, PQBP1, STRAP, UBAP2L, H1-4, PNN, DDX23, PEG10, SKIC3, HRNR, LIMA1, RRP15, RBM47, LUC7L3, CUL2, THOC1, BRIX1, UTP3, RPS11, IGF2BP3, IK, CEBPZ, CAPZB, RPS26, PRPF3, DDX42, H2AC14, EXOSC4, POTEE, EEFSEC, YBX1, ATXN2L, FARSA, PAK1IP1, FAM120C, CPSF6, POLR2B, KHDRBS1, TOP3B, BCLAF1

Column: ppat.1009603.s006.xlsx-neg_nsp4vs_Untr-nsp4
Genes (315): CPSF4, EEF1G, MOV10, ZC3HAV1, PLRG1, SF3A3, CAD, U2AF2, PLOD1, PHRF1, SLC25A3, ZC3H18, RCL1, LGALS3, SERPINB3, PRMT1, EXOSC2, HNRNPUL1, NCBP1, TUBA1A, FUBP3, SF3B6, FLNB, LUC7L2, MATR3, EIF3A, RPS5, MYH10, DSC1, PIGT, PATJ, CCAR1, TWF2, KIF2A, MAGOHB, RBM5, PSMD2, WDR75, RRBP1, TAGLN2, THOC2, PRMT5, PQBP1, TCP1, VCP, HNRNPD, IVNS1ABP, HNRNPA0, SRSF7, PRPSAP2, SRSF10, SF3B1, RACK1, PRPF8, SRRT, ZNF326, SRSF3, SNRPF, DDX39A, RPS7, CDC5L, VIRMA, BAG2, ARGLU1, MYO1E, PAXBP1, CRNKL1, EPRS1, PRP4K, IK, RSRC1, PPIH, SRP14, CCT3, SQSTM1, CDC40, DDX17, ZC3H11A, ARHGEF17, RPS15, SNRPD1, DNAJA1, SRRM1, PRPSAP1, DDX39B, NAV3, RPS12, FAU, RPL22, DDX41, ACIN1, SNRPD2, UTP18, SRSF5, LYZ, SRSF1, CCT5, RBM14, AIFM1, SRSF4, SAFB, SARNP, ADAR, ERGIC1, PRPF19, PRPF40A, ZC3H14, HNRNPA1, HNRNPF, MRPL19, BTF3, AQR, IGF2BP1, HNRNPAB, RPL15, HSPA2, THOC6, CCT8, HNRNPH3, WBP4, SON, SLTM, PNN, HNRNPA3, PSMB2, EIF3B, SNRPE, PSMD7, TARDBP, PCBP1, RPN1, RBM39, CD59, PSMC3, SF3B3, PABPC1, HNRNPL, ERH, SNIP1, RPS20, DDX54, SNRNP70, CHERP, CCT2, DNAJC17, XAB2, FAM120A, SRRM2, PSMC2, THRAP3, CLASRP, HNRNPA2B1, PRPF6, TUBA4A, LSM3, MACROH2A1, HNRNPH1, HNRNPK, SNRPA, HNRNPDL, PRRC2C, HSPBP1, PRPF31, PSMD11, SNRPB, RPS27A, DDX46, SNRNP200, POLDIP3, YTHDC1, CTNNBL1, PGAM5, BUD31, SART1, CD2BP2, LUC7L3, SNRPD3, CPSF6, PPWD1, UBA1, PPIE, CCT7, HNRNPC, NOP9, PRPS2, CEP70, RBMX, SNRPB2, RPS27, ZC3H13, SNRNP40, SNU13, DHX8, DHX36, MFAP1, CHTOP, FLNA, PUM3, PPIL1, RBM25, RPA1, RBM8A, CCAR2, WBP11, RPL29, MYO1C, EIF4A3, PUF60, DNAJA2, U2SURP, SPIN1, TOE1, ELAVL1, ALYREF, SRSF6, SNRPA1, PALS1, PCBP2, RALY, RBM22, YBX1, PRPF3, CDK11B, THOC1, USP39, BUB3, PABPC4, NCBP3, SNW1, DDX23, GNL2, TFIP11, ZGPAT, DNAJB1, SYNCRIP, KHSRP, PPIG, LARP1, IGF2BP3, SF1, RBM10, RBM15, PHF5A, CPSF2, DHX15, PRPF4, MYO5B, SF3B2, PSMD4, SF3A1, RPS28, RTCB, DDX42, SNRPG, DHX38, CCT6A, SMU1, RPL38, SRSF9, SF3A2, SNRPC, THOC5, PRPS1, HNRNPH2, ILF2, DDX3X, CPSF1, PSMC4, ILF3, XRN2, HNRNPUL2, DDX49, CPSF7, DYNC1H1, EFTUD2, HAX1, SND1, ACACA, PTBP1, BCLAF1, LSM2, GPATCH11, BCAS2, CCT4, TAF15, DDX50, PABPN1, TIAL1, TSLIG3A, FASN, PRPF38A, U2AF1, HNRNPCL1, TRA2B, FLNC, ATP6AP2, HNRNPR, NCBP2, MSI2, ISY1, FIP1L1, RBM17, WDR77, HRNR, CSE1L, RNPS1, SRSF2, SAP18, STK38, POLR2A, TRA2A, RPS24, NUDT21, FAM120C, FYTTD1

Column: ppat.1009603.s006.xlsx-neg_Envvs_Untr-Env
Genes (509): PSMA5, DDX5, TUBA4A, SNRPG, KHSRP, SRRM2, RBM5, SSB, FXR1, EIF6, U2SURP, CDC42, UPF1, SEC16A, RBM22, SRSF9, PRMT5, CLK4, PSMD7, HNRNPH1, DNAJC13, PHF5A, SRSF1, MTCH2, CRNKL1, SRSF10, RBM17, DDX21, ERH, PLS1, DDX17, CPT1A, PHRF1, PPIG, THRAP3, FIP1L1, CCAR1, DECR1, SRP14, CPSF6, TAF15, LSM3, BUD31, SNIP1, PSMC2, TRA2B, RPLP1, USP39, CDC5L, SRSF7, MSI2, CD2AP, MCM2, ARHGEF17, CEP70, HNRNPA2B1, DHX36, NOC3L, RBM10, TUBB6, MKI67, ESF1, LSM2, RPS8, DNAJA2, CHERP, FYTTD1, NDUFS2, SF3B2, AMFR, HSPA1L, LTV1, PSMD1, CLPTM1, NSA2, NPLOC4, SF3B3, AFG2A, PAXBP1, SRSF3, PTBP1, DDX46, CTNNBL1, PSMC1, SND1, PSMA6, MSN, FAF1, PDLIM1, PSMA7, HNRNPUL1, ESYT1, NPR1, RPS28, AIFM1, HNRNPF, MAGOHB, DHX9, SF3B1, RPL5, NOP9, FKBP8, HRNR, DYNC1I2, ZC3H14, PRPF4, POLR2A, MRPL23, RBM39, RTCB, PPIL1, RUVBL2, MFAP1, HSPA1B, CCAR2, POTEE, WBP11, DNAJA3, PSMB2, DHX38, RPF2, SNRPA1, PPWD1, RPN1, RBMX, SLC25A6, HNRNPD, MYH10, SVIL, DBN1, CANX, HKDC1, FAR1, PRP4K, RALY, TUBA1B, ZC3H3, SRSF6, WDR77, SMU1, PRDX6, HNRNPDL, POLR2H, RPS20, CD2BP2, APOB, TUBB2A, DHX15, PGAM5, HBB, PUF60, PLRG1, DDX42, SQSTM1, RPL30, ISG20L2, CLASRP, DNAJB1, RAP2C, ZC3H18, LRPPRC, IK, H2BC21, CHTOP, RPS25, ZGPAT, ANKZF1, PSMD2, TMPO, ESYT2, PABPC4, SH3GL1, LCN1, SNRPC, CAVIN1, CALM3, FUBP1, IARS1, RAD23B, WDR5, HNRNPH2, YWHAZ, VCP, RPS5, SNRPF, SARNP, PCBP2, RCL1, HNRNPL, AP2A1, APOBEC3B, DNAJA1, SRBD1, RSRC1, PRPF40A, HNRNPK, SNRPE, MYO5B, ALYREF, IMMT, SRSF4, ZNF326, NCBP2, IGF2BP1, EMD, MYO1E, BCAS2, SNRPB2, PRPS1, MRPS25, DDX23, NOP16, NUP155, RPS12, BUB3, NCBP1, RPS15A, MBNL1, PRPF31, RPS23, SNW1, SF1, TRA2A, CPSF4, CPSF7, MYO1C, TSLIG3A, PPIE, FASN, LIMA1, UTP18, DNTTIP2, RPS9, EFTUD2, MDH1, NHP2, PPIA, SLX9, SNRPD2, PSMB1, U2AF1, RPS16, KRI1, IFIT5, BAG5, SART1, MDH2, TUBA1A, LUC7L2, EIF4A1, CAV1, HNRNPA1, TIMM50, SFPQ, GNAI3, FAF2, STUB1, ACTBL2, RPS19, BYSL, CCT3, CPSF2, PRPF3, RBM14, SAFB2, FARP1, RNF5, PATL1, PCBP1, ENO1, EXOSC3, SCRIB, EPRS1, RPS7, DNAJB4, UTP14A, PABPN1, THOC5, ARGLU1, SNRNP40, TFIP11, TKT, SLC25A3, ACIN1, HNRNPR, UBA1, ILF3, SNRPB, SF3A1, TOP2B, GSN, TRIP12, HNRNPLL, PSMD4, ATP1A1, MATR3, RUVBL1, DDX39B, SRRT, BCLAF1, WBP4, SAFB, PRPF6, SLTM, EMG1, RRBP1, RPS4X, PSMD3, VIRMA, NUDT21, PRMT1, RPS11, PRPSAP2, RBBP6, PFN1, GSTM3, ACTR2, LRRC8E, EEF1D, YTHDC1, YBX1, HNRNPA3, CDC123, HNRNPCL1, TFRC, PRPS2, ZC3HAV1, SRSF2, WDR75, CAD, CDK11B, PSMD6, BAG6, FLNB, EIF4A3, DYNC1H1, RBM15, RRP12, BAG2, HNRNPM, CUL4B, XAB2, NCBP3, SEMA3B, PSMC4, HNRNPU, XRCC6, EXOSC2, DNAJC10, PSMC3, PSMD11, CORO1B, SKIC2, SNU13, PRPF38A, HSPA8, DDX20, SF3A3, DNAJC17, GET4, FUS, RIOX1, ISY1, THOC6, EIF3A, SF3A2, RPS2, AIMP1, HACL1, HNRNPH3, TMEM33, RPL15, SNRPD3, COPG1, CCDC86, PSMD13, CLINT1, BRCA2, EFHD2, CORO1C, PACSIN3, AIRIM, MYOF, STIP1, EIF5B, RPS15, NUP210, PRPF8, LARP1, SNRPD1, EIF2S3, NONO, PRPF19, SLC7A5, SPIN1, RBM4B, PURA, FLNA, DDX3X, ZC3H11A, PDIA3, STK38, SLC3A2, HNRNPAB, IGF2BP3, CDC40, RPS18, PRKDC, ADAR, THOC2, EEF1G, FLOT1, RPS14, DDX50, GTF2H1, HNRNPC, WDR89, FAM120A, PSMA2, DDX39A, EEFSEC, SNRNP200, DHX57, RNPS1, H3C15, SYNCRIP, SNRPA, PRRC2C, ILF2, ASCC2, RPS3A, PHF8, SPECC1L, CCDC137, RPL22, TARDBP, SF3B6, CPSF1, SON, SNRNP70, RPS27, GTF2I, RBM25, TAGLN2, HSPA6, U2AF2, PWP1, TIAL1, GPATCH11, PSMD12, FAU, SRRM1, H2AC6, SRSF5, GNA11, POLDIP3, SPTAN1, ATXN2L, SAP18, GET3, MOV10, AHCY, AQR, DNAJC7, ZC3H13, PSMC6, PABPC1, HSPA4, DDX49, PRPSAP1, XRN2, THOC1, RPS3, RPS6, RPS29, HNRNPUL2, RPL28, MYL6, RBM8A, HNRNPA0, PPIH, ELAVL1, DDX41, HERC1, PPP6R1, FUBP3, DHX8, FLNC, RPS24, IVNS1ABP, PQBP1, RPS27A, CCT6A, PIP, PNO1, ACTA1, LUC7L3, TOE1, WDR46, UFD1, PNN, ACACA, DGCR8, RPL35A, PSIP1, ACTG1, MACROH2A1, DNAJC16, HSPA2

Column: ppat.1009603.s006.xlsx-neg_Capsidvs_Untr-capsid
Genes (607): DCAF13, KRI1, MYH9, RPS29, PRPF38A, KRR1, YTHDC2, PRPF6, ERCC3, G3BP2, DDX56, RBM34, RPS3, DDX51, RACK1, EIF2A, SNRPE, RPL23A, FYTTD1, TOP2B, RPL38, PUF60, FMR1, TRMT6, PSPC1, RTRAF, NOP56, RBM17, RPL26, NOL11, IMP3, EIF2S2, SRRM2, MAGEB2, RAE1, MCM5, RPS16, NIFK, USP36, SRP68, ASPH, FTSJ3, U2SURP, H2BC13, PNN, HELZ2, NOL7, DHX57, POLR1B, ARHGEF17, MAGOHB, KIN, DDX17, AIMP2, RPL30, DDX5, C1QBP, MYO5A, PPAN, H1-10, RPLP0, AKAP8, EEF1G, EXOSC5, DHX37, DDX49, YTHDF2, RPF1, IK, COPB2, TBL3, MTDH, SEMA3B, SF1, TDRD3, DDX39A, EIF6, CDKN2A, RPL5, CEBPZ, MRPS22, RSL1D1, UTP3, LAS1L, WDR5, RPS23, CCAR1, DHX29, BRIX1, EPRS1, PRPS1, RPLP2, EXOSC4, RPLP1, MYO1C, MDN1, NSA2, SUGP2, RPS8, SRPK1, UTP14A, IGF2BP2, NHP2, MYBBP1A, RBM22, DDX52, MYO5B, CNBP, WDR75, DECR1, EIF2S1, MOV10, BYSL, SNRPC, RPL18A, PURB, RPL7, CHD4, PFN1, H1-4, CPSF6, WDR3, DAZAP1, PRPSAP2, ERH, PHRF1, SERBP1, BOP1, MRPS34, PUM3, PAK1IP1, SAP18, CPSF4, RPS3A, EXOSC3, DDX1, RPL28, GRSF1, RUVBL2, DDX21, PPIE, NAV3, RPS27, PPP1R10, NPM3, RPL14, PIP, WDR77, PPIG, DDX55, RPL23, APOBEC3C, MCM4, YBX3, SPATS2L, MAP7, PES1, RBM19, SNRNP200, RPS6, POLR1G, PDS5B, PHF5A, WDR18, CPSF1, RPL36AL, DDX24, MTCL1, ISY1, ATAD3B, STAU2, PPWD1, RPL35A, NOL6, PA2G4, MRPL3, RPL9, POLR2E, UPF1, RPL35, PBRM1, DDX10, PDCD11, PNO1, RRP7A, COPA, RRP1B, PARP12, SKIC2, DSC1, MIOS, SND1, PRPF31, NGDN, RBM14, GLYR1, WDR74, TRMT1L, RPS14, PIP5K1A, THOC6, NOP53, NUCLEOLIN, EIF3D, SF3B1, URB1, DDX31, RSL24D1, HEATR1, RNPS1, ADARB1, RPL18, RPL11, BUB3, RARS1, CDC40, RPL34, NXF1, PHF6, PPP1CA, RPS28, LSM12, SF3A2, NLE1, RBM28, DNAH14, ACIN1, NOC2L, C8orf33, LARP4, PRPF3, THRAP3, YTHDC1, PSIP1, RPL10A, UTP18, EXOSC9, SRRM1, POP1, NSUN5, FARSB, SPOUT1, LENG8, RPL37A, DARS1, RPS9, LIMA1, DDX54, RPP30, ESF1, LSM14B, MAK16, PRPSAP1, RBM4B, MPHOSPH6, H2AC6, FTH1, HRNR, CDK11B, NOC3L, NOL12, NKRF, ZC3H13, EXOSC6, WDR46, NUFIP2, TRIP12, WDR43, DDX27, RPL13, EZR, SENP3, MRPS27, RPS15, NOC4L, RPS12, NAP1L1, RPS15A, SPATS2, RRBP1, POTEE, ATAD3A, PPP1CC, CPSF2, RPL15, RBM25, UTP6, DDX46, PRKRA, BCLAF1, LSM3, USP10, CIRBP, RPL26L1, SKIC3, NIP7, RPL27A, SF3B6, SNW1, CENPV, CD2BP2, WBP4, SRFBP1, PTBP3, RBM12B, MSI2, STRBP, HP1BP3, ARG1, TTN, ZCRB1, MKI67, H2AC14, RPS11, C11orf98, SRPK2, PELP1, PQBP1, AFG2A, HNRNPR, RPL22, RPS17, LUC7L2, RPS26, RCL1, SERPINB3, ZC3H14, TOP1, TOP2A, STRAP, KNOP1, SPIN1, USP39, BMS1, EBNA1BP2, SDAD1, DHX38, RPL8, NOP2, ARGLU1, SLTM, UBAP2L, NUP42, RPL19, ELOA, CAVIN1, H3C15, IGF2BP3, SNRNP40, IVNS1ABP, RRP9, CHLSN, H4C1, CSDE1, EXOSC1, FAM120C, PRPF8, CSNK2A2, H1-1, MTPAP, RPL3, PRRC2C, PPP1CB, RBM5, ISG20L2, RPS25, HERC5, GNL3L, WDR36, MFAP1, RPS10, RPF2, POLR1E, CLASRP, DHX36, RTCB, SPTY2D1, RBM47, GSN, DDX3X, RPL10, NOL9, TIAL1, DDX23, PRPF40A, SF3A3, CAPRIN1, MAP4, RPS19, SF3A1, DCD, AKAP8L, EFTUD2, LSM2, CMAS, PPIL1, ZGPAT, RSBN1, SUPT16H, DDX47, MYH10, RPL7L1, NOL8, CASP14, SRP14, GPATCH4, ATXN2, RRP12, DNAJA3, TFIP11, MRPS25, MYO5C, PLEC, YBX1, PRRC2A, POLR2B, RRP15, RPL6, RUVBL1, TRIP4, FBL, RPS4X, EXOSC10, RPL37, RPS18, CTNNBL1, DSG1, TUBA1A, RPL31, SVIL, MACROH2A1, MPHOSPH10, H1-5, PEG10, UTP15, YTHDF1, SRSF2, DDX39B, GTPBP4, XAB2, CRNKL1, ZFR, GAR1, ZC3HAV1, MRM3, EIF2AK2, NSUN2, BCKDK, NOP16, U2AF1, SNRPB2, LACTB, SSRP1, KHDRBS1, CEP70, PAXBP1, DHX8, CELF1, DHX9, MCM3, TRIM56, UTP20, SMU1, MTREX, H2AZ2, AIRIM, FXR2, TSLIG3A, PWP2, TSR1, POLRMT, KPRP, CMSS1, AIMP1, RPL17, NOL10, DNAJC10, GPATCH11, FUS, MYL6, SF3B3, NVL, ZBTB11, PURA, YLPM1, POLR1F, GRAMD1C, EPB41L5, SFPQ, KHSRP, POLDIP3, DIMT1, SPTBN1, CLK4, TFB1M, WDR12, RPS24, NONO, SON, SF3B2, HBB, IGF2BP1, FXR1, RPL21, LYAR, POLR1A, GTPBP10, EIF2S3, RPS13, RBM6, DDX6, GNL2, PWP1, TEX10, ECT2, WDR89, TBL2, NCOA5, DDX18, EXOSC2, RPL4, RBM10, EIF4A3, EXOSC7, EMG1, DHX33, SRSF4, ASCC3, DNAJC17, DHX30, RRS1, SSB, DDX28, IARS1, NME2, NPM1, RPL32, RPL24, MRTO4, AFG2B, RPS2, ABCF1, URB2, FAU, GRWD1, COIL, WBP11, PARN, CCDC86, CSNK2A3, RPL36, RPS7, NAT10, H2BC21, TRIM26, KPNA2, AGO2, CHERP, CSNK1A1, KARS1, TAF1C, ABCF2, IMP4, GNL3, RBM3, REXO4, RRP1, EIF5B, RPL12, DNTTIP2, HNRNPA2B1, RSRC1, LUC7L3, G3BP1, CASC3, PRMT5, BUD31, RIOX1, RPL27, DDX42, RPL29, MCM7, PUM2, NOP14, CCDC137, MRPS17, UTP4, JUP, RPL13A, NOP58, ATXN2L, STK38, PRPS2, U2AF2, RPL7A, ZC3H11A, RRP8, POLR1C, EXOSC8, RPS21, SURF6, SLC25A3, SRP9, DKC1, AATF, SARNP, LARP4B
